Source: Rummagene, which extracts columns of genes from supplementary tables. Genes are given as human symbols even where the study used another organism, and not in the table's order.

Genes (13): RPS21, RPS23, RPS29, RPS18, RPS25, RPS28, FAU, RPS26, RPS19, HTR1E, RPS24, RPS20, RPS27
Column: mmc1.pdf-2-Unnamed_0

Paper: PMC11369965
